Paper: PMC5786302 (part 3 of 3)
Source: Rummagene, which extracts columns of genes from supplementary tables. Genes are given as human symbols even where the study used another organism, and not in the table's order.

Column: pone.0191452.s011.xlsx-CVGvsNC_t13-Differentially_targeted_genes_based_on_hypergeometric_test_with_FDR_adjusted_p_0_10
Genes (10): EXOC3, ZNF138, GOLGA6L9, ZNF213, JARID2, MUC19, LMLN, ZNF117, B3GNT2, ZNF99

Column: pone.0191452.s011.xlsx-CVGvsNC_t14-Differentially_targeted_genes_based_on_hypergeometric_test_with_FDR_adjusted_p_0_10
Genes (104): SENP8, PRKD3, AGBL3, TMEM106C, ADH1B, PABPC5, NCAPH2, PHTF2, MBTD1, CD55, CACNA1H, CERS1, SEC14L1, E2F7, RGS7, PELP1, TRPM6, KALRN, HERPUD2, BRSK2, SCRT1, MBNL1, TBX1, RABGAP1, ASXL3, MMP16, CACNA1A, NFE2L3, PI15, SOCS5, SLC12A4, FRMD6, HAPLN1, ABHD18, PURG, BCL6, RNF168, CSNK1A1, SREK1IP1, TSSK6, XIRP1, VWA1, SMIM18, RC3H1, GNG7, HPD, PDE3A, PITX1, CTLA4, KLHL23, LRRC31, KYNU, ASPNAT, EVI5, SKI, BDKRB2, TMEM184A, CCT4, UGT2B4, PIK3R1, CBARP, GNG13, SGIP1, SHOX2, NEDD4, SMPD3, MGAT4C, ZBBX, MTMR12, CMTM1, PANK4, NEXMIF, MMP17, AGPS, LRRC63, DHX40, ZDHHC2, SUCNR1, HDAC10, DCP2, KCNJ1, NAA25, ANKFY1, IL20RA, PYHIN1, MGRN1, TOR4A, SRP72, HHIP, EIF2B1, REPIN1, YKT6, SCLY, PTP4A2, INSYN1, ITPRIPL2, WNT6, PRMT6, EFHD2, PAQR9, IL1RAP, NLRP6, GLRB, HACE1

Column: pone.0191452.s011.xlsx-CVGvsNC_t15-Differentially_targeted_genes_based_on_hypergeometric_test_with_FDR_adjusted_p_0_10
Genes (11): ZNF709, ITGB1BP1, SKOR1, CLDN3, GRIK2, ZC2HC1C, PTPRB, VPS53, MUC19, YME1L1, MACC1

Column: pone.0191452.s011.xlsx-CVGvsOV_t13-Differentially_targeted_genes_based_on_hypergeometric_test_with_FDR_adjusted_p_0_10
Genes (300): CPVL, RC3H1, GPR22, RABGAP1, PTBP2, HOOK1, SLC7A11, TRIM13, DNM3, INSYN1, PPARGC1A, VAMP4, EXOC1, TANC1, FOCAD, HCN1, ATP8B3, ZBTB10, CCDC47, ZXDA, FKBP14, LNPEP, SPART, PDZK1, TTC39B, QKI, ZNF614, F10, BMP2, ADAMTS18, MAP3K2, ST8SIA1, PDCD10, CPOX, FAM135B, CHORDC1, DERA, NPW, CALHM5, SLC25A5, SSPN, FBXO42, PRKACB, DGKH, ZDHHC21, CXCL5, CHIC1, AZI2, CLVS2, SMCHD1, NR4A3, ARL5B, KDM6A, ANKRD44, ZNF846, SH3BGRL2, PYHIN1, ZSCAN23, NCAM2, ADAM10, ZC3H6, PKIA, GUCY1A2, EVI5, ZNF213, ADD3, COPS8, HACE1, PAGE4, RORA, SENP8, KIAA0825, ZMAT1, MBL2, CPNE8, SPANXN5, RAB3GAP2, SLC25A27, CENPU, TENT5A, MIER1, NFE2L3, MED6, RAB8B, IMPG2, ASAP1, KCNT2, CLEC1B, ALG10B, HSPA13, SRP72, FIG4, IVNS1ABP, BRMS1L, VWDE, KYNU, KLHL23, BEND4, BPNT2, CCDC71L, FAM199X, TRPC4, TMF1, ITGA1, VCAM1, NIPSNAP2, BIRC6, RBM12, ACTN1, LARP1B, PHIP, TTC14, CREBRF, BMP2K, PELP1, PTPRD, LPAR3, MMP16, MTMR12, ZNF675, ALG13, MGAT4C, BTAF1, C4orf33, SENP3, ROCK2, IRS1, SMARCAD1, KCNK1, PSD3, MRPS17, SENP7, PHACTR2, PTP4A2, PRRC2C, SUCNR1, DDX55, USP6NL, SULT2A1, STRN, CNOT2, AGO3, PLXNC1, SULT1B1, SGIP1, PON3, TMEM33, AGMO, LRP6, ZNF470, DCUN1D5, GORAB, CCNT2, TENM1, FSD1L, H3C2, CCDC73, POT1, SHOX2, SLC39A8, HTR1F, ZZZ3, PCNX1, NR1D2, NUDCD2, SLC35E3, INO80D, CHRM2, GK, TENT4B, SLC25A46, ABCA6, TECTB, C18orf63, MMS22L, CSGALNACT1, PCF11, HADHB, DNAJB14, SEC31A, METTL15, AP1AR, TMEM170B, CRYBG3, TMEM106B, PAPSS1, WBP2NL, ZBTB35, DHX40, TBCEL, PPIP5K2, RNF168, LRIG3, RNF217, TSLIG2, TRAPPC3L, HHIP, NLGN1, COLEC12, ADH1B, WDR72, DDI2, KIF27, PITHD1, NRIP1, ANG, SHOX, ZNF140, ABHD18, YAF2, ERCC4, CD2AP, ZNF121, C8orf34, NEMF, LRRC31, ENPP4, ZNF268, YWHAG, DAZ4, EPHA5, PIK3CA, PRDM5, NEUROD4, YIPF5, MANEA, ZNF347, POGZ, SCIN, DMD, PRKG1, CXCL6, RUNX1T1, DDX18, NRP1, GAB1, SHC4, RBMS2, CCNE2, PLRG1, DMXL1, RNF180, RFESD, CREG2, AP5M1, FAM13C, DEPTOR, ERMN, RBIS, AGPS, CREBZF, ACER3, NIT2, GABRA4, ZBTB44, CNRIP1, ZNF45, TTC17, MUC19, VPS37A, C18orf32, PIK3R1, SLC8A1, HERPUD2, EIF2B1, AASDHPPT, FBXO9, LRRC63, ZNF354B, PRRX1, RPL23A, KLHL8, TSPAN2, PCGF5, C2orf69, OR52K1, FSBP, SPIN4, CARF, IFT70A, NOL9, DOHH, SLC30A1, EFCAB6, STYX, CTLA4, TMEM168, ARHGAP5, HOXC4, SPRED1, OPA1, PABPC5, ZNF667, LIG4, UGT2B4, MBTD1, G3BP2, ZBED3, SEMA3D, SPANXN1

Column: pone.0191452.s011.xlsx-CVGvsOV_t15-Differentially_targeted_genes_based_on_hypergeometric_test_with_FDR_adjusted_p_0_10
Genes (1149): ITM2A, PPP1CB, MZT1, GMFB, EGLN3, CTDSPL2, INPP4B, SPART, WDR44, PCDHA6, KIDINS220, ZNF404, DERL2, RWDD4, ZNF207, SLC25A3, DCTN4, ZNF737, SLC35G2, MDFIC, STK38L, MYBL1, ANO3, PLEKHA5, CNOT6L, DORIP1, HELLS, ZNF714, ZNF260, ARL6IP6, SAV1, MTMR6, CSNK1A1, EXOC5, NAA38, CCDC71L, EIF5A2, NCAM2, BTAF1, CKS2, ZYG11B, CTBS, DEK, TRAM1, PHTF2, LRRK2, KIF27, VWDE, MEI4, DAZ2, CDC7, UQCRC2, RPL7, SCAPER, PCDH17, RANBP2, SSBP2, AGPS, C21orf91, COX7A2L, PPP2R2A, EID2, RBM46, NUS1, PIWIL1, HDAC9, TES, NUP37, PI15, FBXL4, SUZ12, SIKE1, PCDHA7, WAC, TGIF1, VDAC1, CDC50A, PRKAA1, LYPLA1, RAP1B, SLC25A12, ZC3H13, SRFBP1, FCHO2, GPALPP1, GABRA4, ASAP1, QSER1, PM20D2, TMEM65, RAN, CCNG1, FAR1, TRMT10A, SKIC3, CYP24A1, SUCLA2, PPP4R2, DACH1, ELL2, GABRG3, ATP2C1, CAMK2D, CEP128, CHAC2, RBM7, PUM1, MAP10, TTC33, SLC2A2, COL19A1, PRKCI, TMX1, PTER, TBL1XR1, ZFX, TMF1, SLC30A6, NSD3, BARD1, CHD6, PPP2R5C, INTS6, NOL7, COL11A1, ZDBF2, LYSMD3, DUSP10, TM9SF3, CNOT11, SOX30, NAF1, FBXO43, ARL8B, NEDD4, HS2ST1, PPP1R12A, PALS1, PPP6R3, VWA2, ITPRIPL2, TUBE1, CLDN8, RNASEH2B, NHLRC2, TMEM106B, SAMTOR, BMP2, INO80D, PCDHAC1, CNOT7, CAV1, HAPSTR1, CHMP2B, AIMP1, GLRA3, RAI2, IMPG2, CTAGE8, FAM204A, CARNMT1, RC3H1, TTC39B, FGD4, ARHGEF12, TRUB1, C4orf46, RFX7, UBE2N, FRA10AC1, PDCD6IP, KLHL11, RBMS3, RBBP5, NCKAP5, DOCK10, PRSS23, SNX16, MYL12A, EEA1, RAC1, GCOM1, TTC5, CTSK, L3MBTL3, NAV3, SPAG6, EPB41L2, NRIP1, HPS3, NR4A3, DCLK1, RBBP6, EPHA3, CCSAP, ERGIC2, SH3BGRL2, ZNF154, STYX, TRIM36, CYP26A1, GPR137C, RRP15, CFAP47, DSC2, PELO, KMT5B, MMS22L, CEP97, CEP85L, FOXN2, RCOR3, FIGN, PTEN, SYNPR, ATRX, ELK4, LRP12, TRIM13, IL4, PRR16, FSD1L, TGFB2, FAM13C, CCDC14, POLR1F, PCDH10, BMPR2, CPD, SLC40A1, SSR1, NEDD1, TRERF1, SATB1, EFCAB6, LYPD6, TNPO1, TLR4, TMEM38B, CLHC1, SLC35F5, PLCB1, GOLGA6A, TERB2, NDUFB5, TNKS, TBX20, TACR3, LMAN1, MAP3K21, PPP3R1, NANP, ATP6V1D, MIGA1, CNOT6, ARHGAP5, KITLG, SIAH1, REV3L, BEND2, MITF, UXS1, COA5, BZW1, RPS6KB1, ALG10B, LRP6, FUT9, ANGPTL3, FCRL1, TBCEL, PHC3, ENAH, VPS26A, LRRC8C, ZBTB44, CR2, RSF1, ZNF280C, BBS7, PTPN12, CADM2, DMRTA1, VCPIP1, ACTBL2, CCNB1, RBM12B, ACBD3, CMTR2, KCNH5, SPICE1, ANO5, ZNF681, ABI1, ZNF224, ARF6, PDE12, ZNF334, PRPF40A, PDE3B, ONECUT2, LRP1B, HCFC2, TNFRSF21, BAG5, SEC23A, TEX26, RNLS, FBXO30, JAKMIP1, NFYB, WNK3, MRTFB, ZNF800, CXCL14, BICC1, CFL2, EBAG9, ZNF281, CRYZL1, KDM6A, ATAD2B, RORA, ZNF654, PKN2, PDE4D, PSMB1, DDIAS, NXT2, TMPRSS12, RO60, TMED7, CSMD1, EOGT, CALCRL, TMA16, ERO1A, TAF12, SELENOT, CCNT2, SPIN4, ESRRG, PRPS2, ZIC5, GLS, CCDC126, CIP2A, POU3F4, ATXN3, GXYLT1, LHX9, DMD, ZNF45, TRIM23, OTOGL, STON1, FEM1C, POMP, SLCO1C1, TENM1, NUP107, CCDC68, RPS27L, DPP10, CPEB4, ZBTB41, SLC30A7, CPED1, PGR, ADAMTS3, ZWINT, SLC44A1, VEZT, C18orf63, LGSN, COL4A4, SIRT4, JMY, NUDCD2, PLS1, SLC13A1, ZC3H12C, PCDHA10, MPDZ, RPL17-C18orf32, TENT2, MIB1, NR4A2, PLAA, PRICKLE1, ZNF626, DMXL1, DIAPH2, GUCY1A2, KIF2A, CLVS2, LEMD3, IPMK, YOD1, RIMKLB, DERL1, TMEM14A, SMARCAD1, PRRC1, RAB28, SGPP1, CSGALNACT2, CDC42SE2, CBLN4, TCERG1, ARHGAP42, KLHL15, CLDND1, IPO8, RBL2, SYT10, CTSS, SRSF1, SRSF6, ZCWPW2, PLBD1, CLCC1, FABP2, CD164, QKI, GPM6A, SPRTN, NDST4, XPO1, CTTNBP2, EPM2AIP1, FGF14, CNTN1, CLIP4, TCF24, MAP9, ARGLU1, ZNRF2, AKAP11, USP19, SETDB2, KLF5, IWS1, PBRM1, GREB1L, PRSS16, EVI5, FAT4, ARHGEF38, GPR180, PURA, ASXL2, LOX, FKBP7, ANKRD6, TANC1, AGPAT5, SPTSSA, PIP4P2, TSLIG3A, ZNF222, RGS17, CITED2, CCNH, ZFHX3, PABPC4L, RAP2C, SP4, MIOS, SNRNP40, SLC7A11, SERBP1, NCOA2, ARL5B, TAF1D, HNRNPK, CAST, IDS, ALG6, FAM76B, PPAT, PLSCR4, VIP, MORC1, OTUD4, EIF1AX, CEP44, RNFT1, PLAG1, SHOC2, PCDHA2, SPAG16, PTPN4, DNAJB14, RAB8B, MMP16, GLUD1, FRS2, OXR1, RAMAC, SLC36A4, ELOC, RPS6KA3, EEF1AKMT2, UBQLN2, EYS, HNRNPA3, KRIT1, GRIA2, BMP4, KMT2E, ALG10, ENPP4, LNPK, GCA, DYNC1I2, PTAR1, EPB41L4B, CDC27, RUNDC3B, BACH1, ZNF460, MED12L, FAXC, PIGK, ZNF559, GOLGA8F, YIPF5, ERBIN, PCDHB14, ELAVL2, THSD7B, TRMT2B, DENND10, GPR63, KLF7, PACRGL, UGT2B4, NFIA, TPBG, HIPK3, G3BP2, CPSF6, CPNE8, C9orf72, PDS5B, GBE1, LIN54, CNTN4, SLITRK4, SRSF12, CYP1B1, SSX2IP, ERCC6, CENPK, ZKSCAN4, PPP1R3A, UBN2, METAP1, FZD3, ZBTB21, PGAP1, PREX2, IKZF5, ZNF805, RALGPS2, PARP8, SEL1L, KCNIP4, POLR2M, HHIP, ZNF506, PCDHA3, IBSP, LSM5, AKR1D1, SUCLG2, EXOC8, CDK13, CHIC1, TRIM32, SRRM1, AEBP2, FPGT, CHPT1, KBTBD8, APPBP2, BNIP3L, TRPS1, SERTAD2, NF1, PPM1A, TMEM185A, ADAMTS5, GOPC, ZBTB20, CTAGE4, CETN1, EIF4E3, RAB11A, CCNG2, ABCD2, DCDC2, LCORL, MRPL19, KCNG3, MTO1, FMR1, ZFY, RAB4A, ARMC3, EXOC1, CWC27, MSR1, LBR, LMBRD2, PCDHB5, CLDN12, GDA, PALLD, KIF21A, HYCC2, ROCK2, TAF4, NECTIN3, STX6, ARMC1, CNOT2, DNAJC10, OSBPL10, GJD2, TRIM64B, LIN7A, EPC2, RAB21, SUB1, C6orf62, CCSER2, VAPA, TRIM2, GULP1, ZSCAN12, PCDHA9, ACAP2, ARL14EP, IL17F, PHF10, PDE6C, ZNF367, SCAMP1, B4GALT4, FAM241A, C1D, ADAMTS20, SACK1B, TP53INP1, CXCL6, DUT, LANCL3, FAM13B, ARL5A, ADRB2, LCOR, GTF2A1, AGL, MRPL42, MED6, ZNF804B, HS3ST3A1, FRMD6, SUPT20H, DCHS2, MAGT1, GDAP1, PCDHA8, DEFA6, TMEM74, NR1D2, ITGB8, SLC35A5, DLG1, ARHGAP12, PLPPR1, PLOD2, SGMS2, HMGCS1, ABCB1, EMC2, USP6NL, HNRNPR, REEP3, KL, DCK, XK, STAG1, SLC17A6, BDP1, EPHA5, TDG, SLC30A4, TTC8, TRIM43, ZNF84, SOX21, MTFR2, LGR4, HACE1, CFH, SYNCRIP, PEX7, MIPOL1, MATN3, RBPJ, YAP1, TBC1D9, SOS1, ALG12, SESTD1, DNAAF2, XRCC4, PCDHB2, DYNLL1, CSNK2B, ZEB1, GOLGA6D, FAM117B, SPIC, STIM2, ZNF678, GNAI3, GPR88, SRSF2, BCOR, SCAI, SGO1, ANKIB1, TENT4B, PCDHA4, AFTPH, CDC14A, ZNF326, EBNA1BP2, GPC6, WDR36, FBXL3, NEK1, TOX3, RADX, PDZRN3, MAP4K3, EIF4G2, EPHA7, EFR3A, MAP2K6, KMT2C, ZDHHC2, TOGARAM1, MKLN1, XRN1, UGT2B17, ZNF451, SRP72, RECQL, BTBD7, HLF, IL1RAPL1, DPP8, GPR50, ZNF548, NAA30, ARHGAP29, CD9, PURG, DSC3, NAP1L1, SEPSECS, LIFR, MOB4, IL15, MTX3, CHM, TDRD15, ABCA5, SCOC, OOSP2, TRAPPC6B, MGAT2, RFX3, SLC38A2, RAG1, LRRC58, ZC3H12B, CLIC4, CRIPT, CDCA2, FOXP1, CAMSAP2, WBP4, CPEB2, ZZZ3, TMEFF1, GALNT11, ZNF680, HACD4, PCDHA5, SLC26A7, LPCAT2, TNRC6A, NAA25, KCNAB1, GHR, FAM133A, TCEA1, BNIP2, DGKH, FAM135A, AP3B1, RRM1, DAZ1, AP5M1, KDSR, PAFAH1B2, NDFIP2, SPRED1, FSIP1, PCDHA12, CTNNA3, LRRC8B, RPS6KA6, ARL6IP5, MYT1L, ATG12, PRLR, DOCK5, BUB1B, BLZF1, PCGF5, GOLGA6L9, DNER, MBNL2, SLC16A7, UFL1, SEH1L, KIF3A, CWC22, VWC2, ZNF24, GALNT3, ALG2, JADE1, RNPC3, MYNN, HESX1, ZNF26, EED, ZMAT3, ANKRD26, GDAP2, KCNT2, KRT12, ARL13B, TBC1D12, AKIRIN2, NKIRAS1, TTLL7, BRWD3, PCDHA13, NUDCD1, CDKN2C, CD3G, GOLGA6L4, PLCH1, NCEH1, CTNNAL1, SNCA, GOLGA8G, CTAGE9, ATRNL1, KIAA0408, ZDHHC20, JAZF1, TNFAIP6, ATP13A3, MARCKS, NEK10, CREBRF, SLC25A24, PUM2, MLF1, CA8, LNX2, EFCAB14, ZDHHC21, CAMK4, BEX4, NBEAL1, AGO4, GFPT1, ZNF148, HNRNPF, ATP6V1G1, OGFRL1, PIK3C2A, TMEM263, ALX1, B3GNT2, CLIP1, JCAD, GPCPD1, KBTBD3, EBF3, GRIA4, EXO1, TTK, ARID2, GNA13, RNF2, PTBP2, PTPRG, KDM7A, RAP2B, NEK2, USP9X, DYNC2H1, BBX, KATNAL1, NCOA3, CISD2, DCUN1D1, ZBTB10, PTBP3, FBXL17, RCN2, ABCC9, ZNF93, FAM3C, PCDHA11, TET1, ITGB1, MOB1A, PIK3CA, NFAT5, FAM199X, GABPA, HMGN5, GRID2, SREK1IP1, GMNC, MYOT, LRRC39, EDIL3, UBE2K, PAPOLA, ETNK1, MON2, KDM3A, DAZ4, ARID4B, TAF1A, PREPL, WNT16, ALG13, PAX6, ABCA1, ZFR, HP1BP3, ADGRA3, ZNF124, ID4, VEGFC, CREBZF, MBL2, SPTY2D1, SMAD1, PABPC5, TMEM161B, EIF4E, CLOCK, C5orf24, ESD, BRWD1, BAZ1A, SPIN1, MSANTD3-TMEFF1, ZNF345, RTKN2, TCF4, RGS7BP, RIF1, PSMD12, SOX6, SLAIN1, SAXO6, RICTOR, TMEM33, THAP2, NUBPL, ACVR1C, ZNF546, PJA2, PPIG, ZNF780A, BET1, UBE2G1, SLC25A36, GPR27, SYT14, SLF1, KCNJ2, SPTLC1, QPCT, SHCBP1, UBA6, LNPEP, LIN7C, TMEM267, CNIH1, SMURF2, RPS6KA5, CUL3, RMI1, SATB2, KDM5A, DUSP19, SLC12A2, ACSS3, PI4K2B, EFHC2, SLC5A3, CACNB4, CDH7, SLC71A1, TNIK, OTUD1, UHMK1, EOMES, TRIM33, USP53, PCDHAC2, MLLT3, BAG2, TARDBP, URI1, RBM25, MOSPD1, UBA3, TMEM64, ZC2HC1A, CCDC91, RB1CC1, MMGT1, UBR3, TMEM170B, MED14, MAP4K5, OSBPL8, ZNF724, HORMAD1, SNX13, TBX22, PAQR3, ANKRD44, PCDH20, RASSF9, DLGAP5, RIC1, C5orf22, TRHDE, DAZ3, RASSF8, HSF5, CPEB3, PABIR2, NPM1, AGFG1, SRP9, ZNF770, FUBP1, MED4, FRRS1L, PHIP, TCEAL1, ZNF80, FZD6, CALHM6, FBXO8, RPSA2, GCLM, LAPTM4A, COMMD10, ZHX1, PPP1R2, GABRA1, COBLL1, ZNF518B, CNTLN, ZSWIM6, CRISPLD1, DYNC1LI1, PPP1R15B, MIER1, WIF1, HOOK1, ATP7A, STEAP2, ZNF484, ANGPT1, CNN3, CPOX, KTN1, KIAA1217, NADK2, RGS13, ACTR3, N4BP2, RASSF3, STARD4, LAMA1, CREB1, SRSF10, TDRD6, SCN3A, EPHA6, DCUN1D5, RAB14, TMEM106C, CHML, SLC25A21, TBK1, OTUD6B, HSPE1-MOB4, RNF128, FBXO28, PIK3C3, DCBLD2, DBR1, TC2N, GSTA4, PCNX1, MAP3K1, OPHN1, RNF217, KAT6B, PCDHA1, KCTD16, BTLA, MAN1A1, RNGTT, PLEKHA3

Column: pone.0191452.s011.xlsx-NCvsOV_t13-Differentially_targeted_genes_based_on_hypergeometric_test_with_FDR_adjusted_p_0_10
Genes (480): TNFSF12-TNFSF13, HEMK1, PPDPF, ABCA7, CHRNB2, FAM53C, LRRC63, PSAPL1, MDGA1, PTP4A2, FPGS, ASB11, CTDNEP1, ARFRP1, TNFRSF13C, NUDT16, S100A1, CIMAP1D, PHB2, F10, PIM1, PHETA1, INPP5K, H6PD, RIMS3, ING5, SLC7A8, C1orf115, MXRA8, CHMP2A, TRABD2B, SLC43A2, SLC6A17, SSTR3, RNF222, HNF4A, XKR7, PANK2, BTBD9, PDXK, TOR4A, IFFO2, MAP2K3, GFER, NTRK3, TMEM184A, HDLBP, IBA57, PTGDR2, SERPINA5, ARID3A, INAVA, GNG13, VPS37B, PRR29, LRFN4, WWP2, NRXN2, EPHA10, OR5C1, ULK3, P2RY2, ZNF397, FBXL18, RABGAP1, PDP1, SNN, SRF, C3orf18, MLC1, AGAP1, DYRK1B, TP53INP2, SNX8, ASAP3, KLF16, IQCE, KLHL30, POLR3H, KMT2D, RAB5C, GNA11, PPFIA3, H3C2, KIF13B, RASA4, ZNF593, RABL6, SNX1, RNF220, GTF3C1, RPL11, TEX22, THY1, MMP25, ZNF117, RAB35, FAM219A, SRCIN1, CDC37, SEMA7A, MLLT6, UNKL, FAM53B, MEX3A, FZD2, ADCY9, SLC16A3, ZNF500, BSND, VWA1, ADGRL1, GBX2, MAST4, TINAGL1, GPR78, FAM78A, GNG7, HSD17B8, SMUG1, RPS24, C11orf21, NFE2L1, MMP11, DNMT3A, DEPTOR, FZR1, C19orf47, SLC19A1, ATP5MG, PTPA, NDOR1, AQP7, NUTM2A, APLN, VAV2, MED16, HMX2, RABAC1, LCE2B, GATAD2B, CYTH2, KRT86, NCS1, TMED1, CXCR5, PIP4P1, TRIM8, CACNG8, KCTD17, SRRM3, CTIF, UBE2D3, C11orf68, EXOC7, MED22, TMEM179, KIF26A, RTL6, CRTC3, GRINA, KHNYN, KCNJ5, SRP72, ADISSP, NDST1, CHMP6, JPH2, FIBCD1, WFDC13, AGO1, HACE1, HERPUD2, TSGA13, SLC8A2, C6orf89, MUC19, TNFRSF25, HHIP, FUT7, C19orf25, SLC35A2, CD55, HOXC4, RAB11FIP4, SERPINA3, NINJ1, IFITM10, TOMM40, HOXC5, CFAP298, FUZ, CCNB1IP1, PLIN4, PIK3R1, SLC35H1, AGFG2, ARF3, NUTM2D, ASB1, GRHL2, PRKCB, FBXO10, LENG1, SLC39A2, NAT9, CCDC73, PARVG, TSPAN9, PMPCA, DHH, HYAL2, ERCC2, PYHIN1, HCN4, ETNK2, SLC39A7, TSPAN11, CTLA4, SLC6A13, CYP2A6, SFXN5, BCL2L2-PABPN1, VPS39, WNT3A, EMC2, TMEM198, PALD1, B4GALT7, TBC1D10B, LMLN, PSKH1, NACC2, CD99L2, RAB43, ROCK2, UAP1L1, NASP, APC2, RGP1, GPR68, SCUBE1, SPTBN4, SPEG, COL1A1, TRIM13, CLUH, ARFGAP1, CHST10, MTMR12, MORN3, TCAP, PERM1, IL34, CDK2, SRL, TRIM25, PTTG1IP, LRFN1, SESN2, BCAR1, RPL35, TMEM235, ZNF48, LETMD1, ELFN2, SPOCK2, DLGAP3, AMDHD2, CNOT2, JAG2, PRX, FAM171A2, DDIT4, TMEM82, KCNAB2, ATG9A, KIF27, SOX8, LHFPL4, ADORA1, AGAP2, PCDH1, TMEM151B, NXPH3, SNX33, AQP1, GLRX2, KYNU, RNF126, PBXIP1, NAT10, NDST2, CYP2A13, ISY1-RAB43, ANKRD52, BAHD1, PRRX1, PDLIM2, SGSM2, VSX2, NYAP1, SLC4A2, LDLRAD2, ZNF205, WTIP, CALCOCO1, SDC1, WDR17, AMZ1, TERT, SCARF1, CRTC1, TSSC4, SEC31B, NKX6-3, LENG8, MIEF2, SAMD14, TBC1D16, FEV, ADAMTS4, MMP14, SENP3, SLC7A11, NUDT16L1, ASPNAT, MGAT3, LRRC31, SLC9A5, UBR4, NALF2, CBX6, SELENOM, GLRA1, OAF, NUB1, PDZD4, ELP6, PDE4A, PRR5L, SH3GLB2, ARRDC2, NPW, NUTM2E, VSIR, AQP6, ZNF512B, PITPNM3, DPYSL5, MLXIP, ATP8B3, PLCH2, HNF1A, MTHFR, COMMD5, TAFA2, GNB1L, ONECUT3, TIFAB, AGTRAP, IP6K1, TRAFD1, CSDC2, MFRP, FGF22, FAT2, GGA1, TNFSF13, CPXM1, SLC25A11, CAPZB, LHX5, NIPAL3, RAPGEF3, KSR1, WDR97, CHST1, CCDC9, OR52W1, SOX13, ZSWIM9, MARK2, ADAP1, SLC66A2, AP2A1, GPIHBP1, FOXA3, UBALD2, BHLHA15, ALS2CL, NEURL1B, RRM2, ENGASE, RRP7A, SSC4D, SH3RF3, PNMA3, MTSS2, COL20A1, CALCRL, ARHGAP40, PTPRN2, SAP30BP, C6orf47, ARRB1, ADAMTS15, DDX31, NHSL3, PRRC2B, SP6, SULT1B1, RCVRN, AGPAT2, OSCP1, LRRC47, P2RX6, GOLT1A, CCL24, SIX5, ROM1, ZXDA, STK24, SACK1F, C4orf33, EIF2B1, RNF135, HOXC8, NIBAN2, NCOR2, HIF1AN, CDHR2, CCDC127, SCAMP5, SHOX2, SSTR5, LZTR1, CLDN4, SLC22A11, CDC25A, MISP, MARK4, CD82, HIC2, ADAMTS13, SUN2, AMIGO1, FAM53A, GPR26, NUTM2B, CHD2, NXN, ANKMY1, CTSD, PHYHIP, PABPN1, KLHL23, CELSR3, CD248, DCAF8, CACNG2, PLOD3, PHRF1, INSYN1, SYT12, LHPP, BCL9L, DVL1, TBC1D28, ESS2, SLC8B1, DOK7, CLSPN, VMAC, TGFB3, ZBTB7B, SORCS2, NDUFS7, NAA60, RXRA

Column: pone.0191452.s011.xlsx-NCvsOV_t14-Differentially_targeted_genes_based_on_hypergeometric_test_with_FDR_adjusted_p_0_10
Genes (102): PIK3CG, CD55, POU2AF1, IRS1, RABGAP1, HOOK1, SLITRK4, SLC35E3, PDCD10, KYNU, MYO1G, HACE1, BTBD19, MBTD1, KLHL23, CACNA1I, MYOT, SELPLG, HHIP, SRP72, SENP3, ZXDA, INSYN1, AHNAK, FBXO9, C4orf33, FOXF1, HOXA6, LRRC63, HERPUD2, CUL2, DNAJA1, KIF27, WDR17, LRRC31, SIK3, DCP2, SUCNR1, VENTX, MAST4, TMEM106C, PYHIN1, PIK3R1, ABHD18, CTLA4, NRIP1, RAB13, ASB11, TRIM13, ETV6, ADH1B, ZNF675, PRRX1, ZNF347, CXCL5, HOXD10, CERCAM, CCNC, EIF2B1, FKBP14, PLEKHS1, MTMR12, LRP6, COPS8, PCBP2, WDR20, ARID5B, SHOX2, NAA25, CNRIP1, AJAP1, CRADD, CYP4F11, HOXC4, ROCK2, DDX55, PELP1, TET2, MUC19, UGT2B4, KCNN3, FXYD5, PLAAT3, MEGF11, ZC3H6, SLC7A11, TENM1, NLRP8, SPATA2, PRRC2C, PTP4A2, TRPM6, RCN2, RTN4RL1, EIF3F, RARS2, EVI5, ITGB1BP1, POLK, C18orf32, ZBED3, PURG

Column: pone.0191452.s011.xlsx-NCvsOV_t15-Differentially_targeted_genes_based_on_hypergeometric_test_with_FDR_adjusted_p_0_10
Genes (16): NECTIN3, ZDHHC11, CLIP1, SALL4, MYO1G, BOK, CCL24, GNE, VPS53, GRIK2, BRWD3, NFIA, SKOR1, MACC1, WFDC13, EIF2S3B
